Gene lists read by software from the paper's tables and supplementary files (Rummagene). Names were converted to human gene symbols, whatever the organism studied; row order is not kept.

Genes (32): LARGE2, HSPB8, CHAC1, REEP4, LPCAT3, IL22RA1, UCHL1, CYP1A1, ALDH1B1, DUSP9, MSI1, FASN, CACNB1, GLI1, SREBF1, KCNJ5, PSD4, INTS6L, ABCB9, CISH, DYNC1I1, INSRR, SPHK2, SCD, HMBS, RAB3D, PRG2, PRKCZ, ITGA3, APEX2, ULK1, UBE2O
Column: 12864_2025_11606_MOESM8_ESM.xlsx-Table_S11-Unnamed_8

Genes (6): INS-IGF2, LGALS12, TCN1, OR5B21, TXNIP, PTPRU
Column: 12864_2025_11606_MOESM8_ESM.xlsx-Table_S17-Unnamed_8

Genes (8): UROC1, NFE2L3, MARCO, KIRREL2, FERMT1, LRRC38, PRND, CLIC6
Column: 12864_2025_11606_MOESM8_ESM.xlsx-Table_S20-Unnamed_8

Paper: PMC12023452
